Gene lists read by software from the paper's tables and supplementary files (Rummagene). Names were converted to human gene symbols, whatever the organism studied; row order is not kept.

Genes (16): CCL22, CD46, CD84, CD86, CXCL8, CXCR1, IL10RA, IL16, IL1B, IL27RA, IRF5, NOD2, SERPINB9, SIGLEC10, TIRAP, TLR8
Column: v1.xml-Table_2-Gene_name

Paper: PMC6626683
